Gene lists read by software from the paper's tables and supplementary files (Rummagene). Names were converted to human gene symbols, whatever the organism studied; row order is not kept.

Genes (5): TNFSF11 CA2 CLCN7 TCIRG1 TNFRSF11A
Column: v1.xml-Table_2B-Mutation

Paper: PMC13518210
